Paper: PMC13757520 (part 3 of 3)
Source: Rummagene, which extracts columns of genes from supplementary tables. Genes are given as human symbols even where the study used another organism, and not in the table's order.

Column: mmc2.xlsx-S16-Protein_Name; mmc2.xlsx-S16-Shared_name
Genes (53): ADM ANTXR1 APOA1 APOE BID BRAP BTN2A1 BTN3A3 C9 CHMP1A COL28A1 COL2A1 COL6A2 COMP CSK CXCL10 DDR2 DLK1 EHBP1 FGFR3 FGFR4 FURIN HAPLN1 HEXIM1 HEXIM2 IBSP ITIH1 ITIH3 ITIH4 LGALS3 MAP1LC3A MAPK3 MAPK9 MARK3 MAX MGP MXRA8 MYO6 NPPC OGN PCSK1 PCSK7 PDGFRA PTPN9 PTPRJ SERPINA1 SOD3 SOST THBS2 TNFRSF9 ULK3 USP8 VIM
